Source: Rummagene, which extracts columns of genes from supplementary tables. Genes are given as human symbols even where the study used another organism, and not in the table's order.

Genes (132): GPR78, CYP2A13, FGF5, CACNG6, AVPR2, FOXL2, ATP4B, ANXA10, FBXL22, KRT75, LRRC52, MRGPRX2, CELA2B, FAM209A, ARHGAP36, FITM1, IRX1, GSX2, KCNJ13, GALR2, JSRP1, KRT6B, BRINP1, MAGEB2, ASB10, ANGPTL6, ADM5, HOXB1, HOXD12, KIR3DL1, MEIOB, EFCAB3, GP6, HPX, MATN1, KBTBD13, HSPB2, CXorf58, ELOVL3, ACTA1, GALNT8, KCNK4, KLC3, IL17B, BAAT, FABP1, C1orf94, C1QTNF9B, FSD2, KRT6C, AMPD1, LHFPL5, CYP2C19, KCNH7, LEFTY1, CCDC33, MAPK4, DAB1, GLRA2, MAG, MMP27, KCNJ11, KCNMB2, HDGFL1, HOXC5, DYDC1, CCT8L2, ATOH1, CYP4F2, CDY2A, GFRA4, KRT222, MFRP, CCL25, GRM5, COL9A3, IL22RA2, IGSF22, FKBP6, MBL2, FRMPD4, ARHGDIG, EMILIN3, FIGLA, CCDC73, BEND4, MCHR1, CAMK2N2, HAO1, FOXD1, DNTT, CDSN, HSPB3, HOXD11, ACOT12, KIR2DL4, ISL1, HPCA, GHRH, GPR26, APOC4, FAM181B, ACOT6, FSTL5, HBG1, SPACDR, FAM170B, KCNQ2, MIP, FAM25A, ADAM7, CHST4, MEIG1, ARG1, KCNH3, CCR10, FOXI1, DDC, KRT9, MFSD2B, CYP21A2, BARHL2, CD1B, GRK7, APOA5, HTR1E, BPIFB4, CRH, DCDC2B, C1QTNF9, CBY3, ACSBG2
Column: jtd-17-03-1169-supplementary.pdf-1-Gene

Genes (142): GABBR2, EPYC, GFI1B, KLRC3, KCNK16, CRB1, KCNK15, GRIN2C, GARIN2, FAM187B, CCDC116, GLYATL2, FAM180B, ICAM4, HTR4, FUT5, CYP7A1, FAM135B, CSMD3, MAGEA11, KRT33A, AXDND1, GLIS1, ACTN3, POU2AF2, GARIN4, ARMC12, MAB21L1, ADAD2, CDH16, KCNJ10, MAGEB3, HES7, HSFX1, LCN1, ALLC, ABCG5, GRM3, GOLGA6B, ADRA1B, GP5, CGB2, GRM4, C19orf18, CEBPE, CPLX3, ALX4, AMER2, FBXO40, KRT76, CPA1, HOXC13, GMNC, KCNC2, GRM6, CLVS1, HOXC12, LGALS7B, C5orf47, KCNB1, ABCC11, MOG, BPIFA2, DMRT3, KCNH1, BTNL3, LY6G6C, ADH1A, FRMD1, C6orf58, CALN1, ASZ1, DPEP3, GJD3, GRB14, FLRT1, FUT9, CGB8, IQUB, KCNJ12, KCNJ9, MROH2B, LGALS7, LPO, CHRNB3, EPX, CLCA4, GJB4, CNGB1, AQP12B, GPC5, DHH, AVPR1B, CABP7, HIPK4, CASR, DSPP, GABRB3, KCNH2, HMGCS2, DRD3, FREM3, KIAA1210, KRT20, C11orf87, MRAP, CA10, FRMD7, LRRC73, GFRA2, LRRC3B, GJA9, KLK9, CGB1, BHMT, GOLGA6C, EPHA5, CELF3, CGB5, LRRC55, CHRNB2, KLRC1, FTCD, CSH2, KANK3, EEF1A2, C8A, MFSD6L, CASQ2, CT55, KLKB1, MORC1, CBLN2, CRYBB3, CDKL4, KEL, ART1, HAPLN2, ACTL9, FLG2, IL36B, CSDC2
Column: jtd-17-03-1169-supplementary.pdf-2-Gene

Paper: PMC11986741
